Source: Rummagene, which extracts columns of genes from supplementary tables. Genes are given as human symbols even where the study used another organism, and not in the table's order.

Genes (5): ESR2, F2, KIT, PARP1, PGR
Column: ci1c01334.nxml--Target
Caption: The regression performance of the baselines on the five benchmark targets is shown in **Table 3**  Regression Performance for Select TasksalogPQEDESR2F2KITPARP1PGRAverage rank

Paper: PMC9364321
